Source: Rummagene, which extracts columns of genes from supplementary tables. Genes are given as human symbols even where the study used another organism, and not in the table's order.

Genes (8): ROR1, ERBB2, FAP, ALCAM, IGF1R, CSPG4, KLRK1, CD276
Column: fimmu-14-1290762.nxml--Target
Caption: (ALCAM/CD166), interleukin-11 receptor alpha (IL-11Rα), and fibroblast activation protein (FAP) ( Figure 2 , **Table 1**)  Potential effective targets for CAR-T therapy in osteosarcomaHER2IGF1RROR1EphA2CSPG4FRB7-H3GD2NKG2DALCAMIL-11RαFAP

Paper: PMC10766856
